Paper: PMC4912618
Gene lists read by software from the paper's tables and supplementary files (Rummagene). Names were converted to human gene symbols, whatever the organism studied; row order is not kept.

Column: ncomms11743.nxml--Gene
Caption: significant (P<0.0001, Fisher Exact) mutation rates that were much lower in TCGA samples (Supplementary **Table 2**)  Percentile ranking of Spearman correlation among 1,082 genesAPCTP53KRASSMAD4TCF7L2FAM123BGNASADAMTS18LRP1BPIK3CATAF1LFBXW7SYNE1CSMD3CBX4ITGB4BRAF
Genes (14): ADAMTS18 AMER1 APC BRAF CSMD3 FBXW7 GNAS KRAS LRP1B PIK3CA SMAD4 TAF1L TCF7L2 TP53

Column: ncomms11743.nxml--Gene_mutation
Genes (17): ADAMTS18 AMER1 APC BRAF CBX4 CSMD3 FBXW7 GNAS ITGB4 KRAS LRP1B PIK3CA SMAD4 SYNE1 TAF1L TCF7L2 TP53

Column: ncomms11743-s2.xls-Exome_seq-RefSeq_Genes
Caption: Supplementary Data 1Targeted exome sequencing data of 22 significantly mutated genes in 468 CRCs.xls
Genes (23): ADAMTS18 AMER1 APC BRAF CBX4 CSMD3 FBXW7 GNAS HLA-A ITGB4 KRAS LRP1B MUC16 MUC4 OBSCN PIK3CA SMAD4 SYNE1 TAF1L TAL1 TCF7L2 TP53 TTN

Column: ncomms11743-s2.xls-22_gene_list-ADAMTS18
Caption: Supplementary Data 1Targeted exome sequencing data of 22 significantly mutated genes in 468 CRCs.xls
Genes (21): AMER1 APC BRAF CBX4 CSMD3 FBXW7 GNAS HLA-A ITGB4 KRAS LRP1B MUC16 MUC4 OBSCN PIK3CA SMAD4 SYNE1 TAF1L TCF7L2 TP53 TTN
